Paper: PMC8025671
Source: Rummagene, which extracts columns of genes from supplementary tables. Genes are given as human symbols even where the study used another organism, and not in the table's order.

Column: Table_7.XLSX-S5-gene
Caption: DEGs of the cholesterol and quiescent subtypes and drew a volcano map (Figure 5A, **Supplementary Table 7**)  Click here for additional data file
Genes (1321): HMCN1, CYC1, LAMA1, COXFA4L3, SYNGR2, CDC42BPA, LPAR3, SLC15A3, NCKAP5L, COL15A1, PAOX, PEX11G, CCNE1, CXXC4, TMEM59L, IL4I1, MBNL2, ITGB1, HLA-F, BRSK1, TGIF1, TSPAN17, CDCA3, BCAS4, SLFN13, PELI3, ENHO, FGF20, ACAT2, PIR, LGALS2, TOX, SLIT3, KIF4A, TIMM8A, RTP4, DDX39B, ZNF84, NFIX, USP34, BCL2A1, NR2F1, NPNT, DKK3, DEPDC1, CCNT2, NFIB, TGFB2, H2BC11, CBR3, MPND, RSAD2, RPA3, TSPAN13, FUOM, COL3A1, GOLIM4, WDR35, SNED1, IFIT3, LYPD6B, COL1A2, C19orf84, PJA1, DHRS3, DHRS4, LRP6, NMB, FBP1, KLRG2, ST6GALNAC4, C1GALT1C1, TOMM5, CDT1, CAP2, TREX2, SP5, SLC7A5, CABCOCO1, FKBP10, TWSG1, IL6ST, PKMYT1, DCHS1, SLURP1, CDCA8, ZDHHC17, TMEM121, TEAD1, SPIN1, MDH2, ZNF518A, PIK3C2A, ACADVL, KDM6B, DDX28, MUC6, RBBP8NL, PXMP2, PHYHD1, PTAFR, TNFRSF19, RGL3, C1orf210, BMI1, DMTF1, PDGFD, VRK1, LRR1, FUT2, S100A12, ZDHHC12, SMIM12, ANKRD10, KRT14, THBS1, HCAR2, BLVRA, PNPLA4, KDM5B, COL4A1, TOX3, SLX9, NHERF1, MYH7B, PGK1, SLC25A5, SLC2A8, NHP2, PRR11, FAAH2, CCDC146, HACL2, NOG, ZNF827, IKBKE, B3GALT4, MYH10, C9orf40, GSDMC, CREB5, E2F2, SAC3D1, COX6C, BNC1, EGFL6, POLR3K, GINS2, ITGA1, TMEM185A, ZFTA, SH3RF2, TMEM54, TPH1, ZBTB7C, MND1, ATP1A2, ADAMTS19, TMEM40, DGCR6, RAB9A, DACT1, IGFBP5, ARMCX6, PAQR4, KIF2C, SLC35F5, SERTAD1, VSIR, PRR36, NPR2, RESF1, CENPA, SESN3, MRPS7, MRPS11, DNAJC10, COL1A1, ADK, FIBIN, ZC4H2, CCNQ, AKR1B15, MFAP4, SLC6A8, UPP1, MCM5, TAPBPL, SLC2A9, LY6K, LAMA2, SLC16A12, TFAP2C, MRPL46, MELTF, NDUFS7, APP, BOLA2-SMG1P6, TDRP, MLLT6, F12, KIT, EIF4EBP3, ZNF185, CEP55, UNC5A, CD82, CLDN3, TSPAN18, RBM39, MAJIN, UACA, HES2, SLC16A4, STAP2, RASGEF1A, ATP6V0D1, IGFBP7, MAD2L1, TGM1, POGZ, B3GNT3, LYNX1, STK33, PPM1J, SERPING1, SPARC, MTMR1, SLC25A37, MYBL2, TEDC1, LTB, EPHA7, COMTD1, RHOBTB3, FGF19, DEFB4A, POU2F3, RB1, NMI, PTH1R, SNCG, PALLD, DMBX1, ALOX5, ZNF703, SOX9, FN1, ETHE1, HROB, DYNLT2B, PKP3, SAA2-SAA4, TIMM8B, PSMA6, CPAMD8, TTC9, KLK11, S100A16, EVPL, PLK1, CDKN2C, ATF3, GPAA1, KIFC1, PPAN, SQLE, CDKN1C, MRPS24, PREX2, BTBD19, SPRY1, FAM167A, BSPRY, PTPRM, FTH1, IDH3A, TNFSF10, ERBIN, ATN1, OVOL2, GATA6, BBOX1, CLTB, RPP25L, RAB5IF, LAMP3, TNS2, THOC3, DOCK1, RAP1GAP2, MLLT11, IRF5, MRPL13, CDKN2A, FTCDNL1, CEP162, UFSP1, MTHFS, SLC17A9, BAK1, EOLA2, PPP1R3F, IRF2BP2, MSRB3, PC, CYP4F11, GPR143, FBLN5, MRPL21, CCL20, C2, FRY, NAA10, GASK1B, RGS5, UQCC4, EEF2KMT, CHD6, ASS1, RASA2, NMU, EBNA1BP2, MID1IP1, JCAD, MRPS18C, MID2, RHBDL2, CDKN3, LAMB1, KLK7, ZNF292, VAV1, FAM111B, S100A14, PRKX, BAG1, OVOL1, GSDMD, SOX4, COL28A1, TMLHE, ATG4D, GALK1, PTGIS, HTATIP2, ID4, MRPS12, GOLGA8B, CKMT1B, DDX17, CD300A, SLC6A16, NME4, UQCRHL, CD40, S100A13, NPR1, CDKN2D, ALKBH7, WLS, FMOD, PLAAT2, BDH1, PDE5A, HSD17B10, PLAGL1, WDR62, CKS1B, LOXL2, MAP4K3, EOLA1, MALSU1, UQCC3, NDUFA13, IFIT1, RPL39L, PLA2G3, IDH3G, CXCL11, HINT2, FZD7, GPR27, TNFRSF18, GLA, MRPL37, ESPN, WNT7B, MDM4, PIP5K1A, TICRR, IL1RN, RASSF3, RMI2, PLEKHG1, CREB3L1, C6orf52, DIRAS3, CCDC22, CCDC170, BAIAP2, STK36, COL11A2, RPL8, DLL1, SETBP1, PCMTD2, MRPS18A, DACH1, FDPS, TFRC, NCAM1, SH3BP4, TARBP1, AHR, MX1, ZNF622, MRPL11, SMARCA1, HSD17B8, MSANTD2, SERPINE1, TIMP2, PDZK1IP1, RECQL4, KIZ, KIF12, N4BP3, KCNE4, FOXA1, ORAI1, RERE, NDUFB11, SPINT1, ZNF576, SERPINI1, DUSP9, CD200, BCAP31, PAX9, CREB3L2, COL27A1, ACOT1, SBSPON, SMKR1, SLC28A3, SFN, NDUFB9, GRB14, SDHA, ZNF750, SOX5, NMNAT3, SULT4A1, H2AJ, C11orf96, GPSM1, TYSND1, ANGPTL1, GDF10, PNMA6A, PDF, HDDC3, MCTS1, RENBP, MARCO, ASMTL, APEX2, APOBEC3A, H2AC11, C1orf122, TMC6, PRADC1, GREB1, FGF3, ENPP1, TMEM98, H2BC17, GRHL3, NDUFA1, FKBP7, SGPP2, HR, SPOCK1, LDLR, PRIMA1, LILRB4, ZNF521, GPKOW, CHODL, LCAT, PNRC1, LATS2, HTR3A, FGFBP1, ST6GAL2, FRZB, REV3L, LAP3, AKAP12, PES1, BMP6, CBR1, EVA1C, UBALD2, ANXA5, ZNF423, PRSS8, TYMP, RBM25, CERS3, CDCA5, LAMC1, NR2C2AP, GPR87, PLA2G4A, HEG1, CD68, NFKBIZ, ICA1, EPHX4, PPIL4, BST2, ASTN1, SAMD9, CXCL14, LRRN1, ORMDL2, TRAF5, RNASEH2A, STC1, SPARCL1, TRIM29, TSPYL4, TPM2, SPC25, ZEB1, VTCN1, ANKRD22, SYNGR3, MMP2, NME1-NME2, ALDH3B2, ADAM33, NEK7, HLA-G, MCAM, ZBED6, FDXR, ORC1, DDTL, PAN3, CEBPA, PXDN, RAD51, PMF1-BGLAP, TACO1, JUN, CFAP96, VCAN, IHH, OPLAH, ZKSCAN8, CORO2A, STX16, RFLNB, NKTR, MDP1, DCTPP1, LDLRAD1, NSDHL, SRD5A3, USP22, STXBP6, FLNC, HOXB3, CAMK2N1, FZD2, CHD1, ALG3, NLGN2, NFAT5, WNT5A, RRP1, ASF1B, ENDOG, DEFB4B, CISD3, UBXN4, ANTXR1, GABRE, RAD54L, CHMP6, VWA2, OSGIN1, MYEOV, TSPAN8, BCL11A, DRC2, RANBP1, ALDH3A2, MT1X, NUDT22, PTPRG, UBE2L6, PRRG2, CDC25C, AMTN, PBK, ATP8B2, SCNN1B, H2AC7, COL9A3, MTMR11, CALHM6, HSPB6, PLAAT1, ATG101, CIMAP1B, GFPT1, HAUS8, MRPL12, ANAPC11, DHCR7, CHAF1A, GLT8D2, S100A9, CHSY1, PLOD2, ZKSCAN1, OLFM1, G6PD, MRPL36, SINHCAF, PPIF, LAGE3, KIF1A, SYT1, SLPI, CFI, DTX3, CORO1A, ENAH, DGCR6L, LENG8, USP18, KSR1, ENPP3, BIRC5, FCHO1, PROM2, MYO1B, FNDC3B, SECISBP2L, TTC14, AIFM1, ISOC2, PTTG1, MEX3A, KRTCAP3, TMPRSS13, STUM, ARHGEF25, LYPD2, LTBP4, GPCPD1, SRSF11, PDGFB, SENP7, ZNF432, ETV1, PRIM1, NUCKS1, FADD, SACK1D, TBC1D16, DOCK5, APOBEC3B, CYTL1, LGALS7B, COL5A2, C8orf76, INTS3, DLG4, BATF2, CCN2, ABCD1, DCTN3, PDGFRA, REX1BD, ERICH5, EYA2, ATOX1, NDUFA11, PITX1, TTC22, IL17RB, ISG15, KCNJ12, PRSS12, GLIS3, CAPG, SULT2B1, PRDX4, REXO5, NR4A1, MMAB, MTFR2, NANS, LYPD5, RBP1, TMEM187, CYB5R2, DAPP1, PIAS3, KMT2E, MAGIX, NTAQ1, SSC5D, ARPC5L, PRSS36, PKD2, JMJD1C, H4C9, ENC1, BEX3, GOLGA8A, CCN4, OIP5, SCO2, CRB3, SHCBP1, SDCBP2, COL5A1, ADAMTS18, SLC43A3, NCSTN, TUBA4A, OAS1, MED30, GSTP1, RAB11FIP2, LRP4, CCNL2, PHLDA2, CYP4B1, SNX7, TAOK1, CYGB, NDUFS6, SALL1, LAS1L, SIVA1, ZNF83, KRT16, LTBP1, PCMTD1, BTAF1, LDLRAD3, DHRS4L2, PUF60, CRIM1, RRM2, CALML5, OR2B6, ZNF254, SORBS2, PABPC1L, PLAAT4, PPM1H, ARRDC3, FILIP1L, EPS8, BRCC3, PSMA5, IGFBP3, CAPN1, POC1A, S100A5, TK1, LUC7L, ATP1B2, NOP16, H3C10, H3C2, PMEPA1, GAD1, DHCR24, MMP26, MRPL4, EXO1, DNASE1L1, HSF4, TCF4, PAM, SLC25A36, NUDT8, CENPN, KIF5B, COL18A1, RNF113A, RABEPK, ABL1, PROX1, DBP, ISG20, WDR27, TMPRSS4, PKDCC, AFDN, ODAD4, FSTL1, CFAP44, RIMKLB, CRABP2, SACK1A, PODXL, GPNMB, IFI27, HERC6, FUNDC2, SECTM1, HSPB1, KLK6, IL19, CSTF2, H4C8, SEC31A, AGT, RAB25, ALYREF, NPDC1, SULT1C4, F2R, SHISA2, ACTL8, RELB, RUNX3, LEF1, BBS10, APOC1, THTPA, ATP6AP1, GNAS, ZNF608, IFIH1, APOL1, LATS1, PINX1, ZNF10, GRHPR, CYYR1, SKIL, SLC33A2, RHOB, EYA4, TTLL12, HSD3B7, LY6E, AKR1B10, SDS, SOX2, NDUFAB1, PDK4, DNAJC12, SLC39A10, ZNRD2, EDIL3, TMEM238, ABLIM2, H1-2, IRX3, P2RY6, CLN3, TESC, CSPG4, MARCKSL1, NDRG1, DAPK1, COX7B, MATCAP1, NUDT7, LIPT2, ZFYVE19, UQCRFS1, SYCE3, EDA, PGGHG, KLF15, EXOC3L4, NKD1, S100A6, CDH2, FAM181A, CYP4F3, C15orf61, PUDP, CALD1, ASL, ETFB, CDR2L, ACKR2, BARX2, APOL3, BTG2, PDGFRB, NTMT1, MYO15B, KRT15, ZFP36L2, CCN1, STXBP2, EIF4G3, DKK1, LUC7L3, PCGF2, TMEM79, ADGRF4, PLEKHF1, PNP, PTPN11, MVD, NUDT1, COL6A1, MBLAC1, HAUS7, ADCK2, PSMB9, GJB6, NR2F2, SLC2A10, NXT2, EIF2B3, HMGB3, KLK8, CSAD, TBC1D10A, ITM2B, KIRREL1, CD70, CXCL10, CDC45, SKA1, MAPK8IP3, CSDC2, EXOSC4, POMZP3, BLVRB, TENT5B, SMARCAD1, SYNGR1, KLK10, MIF4GD, GABBR1, TCF15, ZNF711, MICU3, S100A2, SWSAP1, CLSTN3, WSB1, MAP1B, BTBD3, SRRM2, MPDZ, MXRA8, LRG1, AP5B1, ST6GALNAC1, ZMYM2, JPT1, PLEKHA5, TAP2, ADAMDEC1, RANGAP1, STEEP1, CEP170, FREM2, CHAF1B, IFI35, DAPL1, CCNG2, PIANP, FAT2, FGFR1, TMEM233, DYNC1LI2, DEFA5, TREM2, CARD9, EMC9, ARAF, UTRN, EFHD1, AEBP1, VGLL1, CSRNP2, ARHGEF5, DMAC1, GJB5, GJB1, TMEM270, IL1R2, STOML1, CLDN4, CMPK2, COX5A, MYADM, PMVK, MMGT1, TYW2, HERC5, CCDC14, CISD1, FAH, PMM1, TMEM47, NUDT18, CENPI, CST1, CACNA2D2, ERCC6L, INHBA, HIRIP3, ARHGAP12, ALDOA, PLK2, MAGI1, WDR86, PRICKLE3, ACOT7, NDUFB7, LEFTY2, VPREB3, TACC3, PPFIA3, ODR4, NDUFB2, OASL, RTN2, ECE2, NBPF15, COL10A1, DEGS2, RHOV, PLGRKT, FBXW9, RIBC2, FLRT3, RASAL1, THEM6, THBS2, NECTIN4, TNKS2, IVNS1ABP, CEP290, PI3, ADAMTS5, MYL9, PSMD9, MESP1, MAP2, DNAH1, VAMP8, NAPRT, WASHC4, SMAD9, SF3B1, CYBRD1, TUBA1C, BMP4, SNX9, MEST, SYTL2, NR2C2, FKBP14, EGLN3, SLC25A27, TMEM164, CRISPLD1, GCHFR, ZNF593, SLC45A3, BRINP2, GDPD3, TMEM53, COL2A1, EMD, AGAP6, DLC1, CSRNP3, FGF17, DRC3, SV2A, DDT, PCDH1, CCNB2, POLE4, MCUB, SPX, CYP51A1, CLK1, GPC6, LCN2, ZBTB42, CCND2, FGFRL1, EPOR, VIM, DKC1, ETV7, PYCARD, CDH11, CTSD, IRAK1, PJA2, SMIM22, SCUBE3, CNFN, FXYD3, KHDC4, ETNK1, KRT4, CXCL17, KHK, CLPP, SKI, PNRC2, KRTAP5-1, AMIGO2, SUV39H1, CENPM, COX8A, MAPK8IP2, FNDC3A, ZFPL1, DLGAP5, CNTN3, BMERB1, GJB4, EBP, COL4A5, PYCR3, SAA1, CLIP3, BAMBI, UBL4A, ZP3, TMED1, AURKB, SQOR, MYH14, FMNL2, CD164L2, TIGD5, LIX1L, FYN, MKX, HCCS, KCNC3, TIA1, ODAM, ACE2, WIF1, PLEKHG4B, ANAPC15, SUSD3, SPC24, P3H3, PWWP3B, PLCB4, PGAP4, CDO1, FKBPL, HTRA1, TCF12, CFAP43, H2BC12, APBB2, SREK1, RASD1, SACK1F, RPL26L1, GNA15, COL6A3, TMEM178A, BGN, CAVIN2, ZNF664, ARID4B, MB, VBP1, NID1, KLK13, ESM1, BRME1, DDR2, ATP5MC3, EMX2, GSTZ1, SUSD4, ALOX5AP, KANSL1L, SLC35E2B, CCDC51, SPRED2, S100A8, BOLA2B, FEN1, CLIC4, CRYBG2, RNF19B, GPRC5C, NTS, DEFB1, CLDN2, KPNA2, P2RY2, CAPN6, GRHL1, DPYSL3, TAP1, CBLC, C12orf75, IPO7, TMEM263, RXFP1, SORBS1, PSMB10, MAPRE2, DBI, DYNC2I2, DDRGK1, TIMM17B, CDC20, BMAL2, TMEM205, GLIS2, IKBKG, SLC10A3, CENPW, DRD4, LPP, CSTB, RSKR, FHL1, RPS6KB2, TRMT2B, DUSP1, TRAPPC2B, ROM1, KIF26B, NDP, IMPA2, GLOD5, MUC20, IRAK2, ENDOD1, POLA2, SPMIP5, CHCHD6, ZC3H11A, COL14A1, GNB1L, MYCL, MFAP2, MAL2, CRIP1, ABTB3, PNISR, TUBB2B, GEM, LRP8, BMP2, MTFP1, NLRX1, TIMM10, ZC3H13, NXPH4, SOX11, CKMT1A, THBS3, ZNF577, RSRP1, TNFSF9, PRSS27, CDK14, MTM1, PRPS1, XK, CD9, SGSM2, RTN4R, EPN3, COL8A1, ZFP36, FAM25A, MCM2, KLC3, HSPG2, ASPG, LGALS7, GJB3, IDO1, SYNGAP1, PGP, NID2, COL4A2, UBE2S, AMDHD2, SAA2, AXIN2, SPTBN1, PAX2, FAM3A, MYLK, PNCK, PORCN, E2F8, DPY19L2, KRT19

Column: Table_5.XLSX-mpc_corr_negative-Genes
Caption: by using the Beyer-Hardwick method. After filtering, 961 (Supplementary Table 4) and 1,143 genes (**Supplementary Table 5**)  Click here for additional data file
Genes (1140): PPRC1, SMAD3, KMT2B, PLEC, NT5C2, CHSY1, NOLC1, RNF111, ZNF551, PARG, GSDME, OBSL1, PFKM, SYNGAP1, PLEKHG3, ZNF362, MAPK7, ORAI2, DAAM2, WNK1, ZNF827, SPEN, PLOD1, CHST11, ZNF646, ADNP, TAF6, RRP1B, BICD2, STK25, KLHL29, BRD3, SETD5, TGFBRAP1, RASA1, HUWE1, ACTN4, AMER1, VCL, DNAJC11, LRP10, EP300, BCL7A, MNT, MAPKBP1, ANTXR1, ARNT2, FBXO11, LIX1, BCL9L, PTDSS1, ROR2, CAVIN4, HEATR6, SUFU, KDM2B, MCM2, FKBP10, ANGPTL2, AFAP1L2, ZNF770, CHD4, ZBTB40, MMP2, DCAF1, ZNF71, TSTD2, MICALL1, DHX38, PALM2AKAP2, NECTIN2, EMC1, TAF1L, EIF4H, EIF3A, RNF123, CLASP1, BGN, DRC11, NRARP, ZC3H4, AMPD2, MED13, WIZ, MEGF8, FGF11, HYOU1, TSSK4, SVIL, RECQL, PRDM4, ARHGAP35, GNA12, DROSHA, AFAP1, ZBTB22, POMT2, TFIP11, KANSL3, FBLN2, YKT6, RARG, C1QTNF6, ZSWIM9, MGAT5, FOXK2, BAHD1, MRC2, ZFAND3, ACTN1, NYNRIN, NHSL2, MINK1, KHNYN, NELFA, ZYX, GLI3, EFNB3, SCN8A, PCDHGB2, ATG9A, ZNF668, PIK3R4, PRPF8, FBXW2, ADCY7, EPOP, GOLGA3, BPTF, RASL10B, DLGAP4, FBLIM1, ARHGEF18, IGLON5, OLFML2A, BSN, ZNF74, INTS1, SETD1A, LDB1, NSMF, CDK12, TNRC6B, KAT6B, BIRC6, TUBB, PHRF1, DYNC2H1, KIDINS220, TSR1, PSKH1, SPRED3, RCC2, PTK7, SCAF4, MED13L, SHANK3, ZDHHC8, DBN1, POLR1B, KDM5C, GPLD1, ELFN1, ATXN1L, NUCLEOLIN, SPRY4, DHX8, ZNF628, PIGO, CDH3, SF3B3, PTPRF, CHERP, FIGNL2, FLNC, WDR4, ZNF629, PTPN21, TONSL, AREL1, SPINT1, NELFB, RAPGEF1, NAT10, RPN2, ANKS1A, GNL3L, EPG5, ARID1A, ITPRIPL2, NID2, CHST15, VPS18, SERPINH1, CTTNBP2NL, ZNF707, PROSER3, PJA1, TTPAL, FAM168B, ITGB1, TSPAN18, LRRC75A, TRO, PRRC2B, TNS1, KMT2A, DHX37, GPR78, ZNF219, CYTH3, ITPR3, RNF121, RBM33, USP22, GPATCH2L, PRRC2A, MED1, FTSJ3, ARHGAP39, PTPN11, TBC1D16, MB21D2, CIC, NDE1, ZFYVE1, ABCC10, SMPD4, ABTB2, KIF3C, SEMA3A, TUBA1A, NCK2, NES, BMP8A, SSRP1, CNNM3, TTI1, ACVR2B, KLF12, SNRNP200, INCENP, MARVELD1, FSCN1, DLG5, AJUBA, IGDCC4, PRPF40B, TMEM63B, RUNX2, FLNB, LGR6, HSP90AB1, SH3RF3, PLAT, CACNA1G, BAZ2A, ZNF618, EIF3B, LRRN4, SEMA7A, FBXL19, HDLBP, PCDHGC3, BRPF1, TIMM23B, KDM6B, ST8SIA2, EPHB2, ESYT1, PEX5, NEO1, TRAM2, SMARCC2, VWF, GANAB, USP32, MTA2, LMNB2, DDR1, SLC38A12, SART3, ZBTB5, UBE4B, TIMP3, TUBB3, EPHA2, HMGA2, CCDC8, TXNDC5, HERC2, DDX23, FOXJ3, PDGFB, RBM12, ZNF532, CYP27C1, LAMA5, TGIF2, RFX1, RNF26, ILF3, HDAC4, PCDHGB1, CLEC18B, ZNF445, ATG2A, FOXK1, PLEKHG5, NCAPD2, ZNRF3, UBTF, CSNK2A1, ASB1, KIAA1217, EEF2, ACTG1, SLC24A1, CACNG4, INO80, FHOD3, ITPRIP, GATAD2A, NAV2, HIP1, TM9SF4, SIX5, RTL5, SIDT2, UBFD1, PCDHGA4, FUS, APBB2, ANKRD52, ZSCAN20, TRAF7, ADGRB2, ZNF512B, POFUT1, ADNP2, VPS39, YPEL4, ERCC3, CSNK1E, EFNB1, ATP2A2, CAVIN1, MAT2A, GARRE1, ZKSCAN2, ZMIZ1, IPPK, YWHAG, TRIP12, RNMT, CTIF, DNAJC14, TCF20, NUP188, NYAP1, PIANP, ZNF592, FAN1, NOMO3, CCT7, TMEM185B, MYH10, TTL, ICE1, AGO2, PRKCSH, PALD1, ZBTB47, ZFR, CUL7, MYO9B, VIRMA, VPS13B, POLR3A, KANSL1, RILPL1, AEBP1, TNFRSF21, NISCH, TNS3, FUT1, PLAGL2, ULK1, GTF3C4, COLGALT1, EIF4B, EP400, ZC3H7B, KIF13A, PMS2, THRA, KRT80, ADGRA2, NUAK1, CELSR3, SH2D5, ZNF696, PLD3, DSP, BAG6, GRAMD1A, B3GALNT2, MCM7, SCARF2, TANC1, DOCK6, GDF1, SUN2, FBXL14, CREBBP, RFX7, ANGEL1, POM121, SBK1, CMTM3, MICAL3, VPS51, YEATS2, ARAP1, MIDEAS, GIGYF2, ABCG4, RGP1, KCTD17, ANO7, BCAR3, IGDCC3, CYP26B1, PLK2, NPHP4, EPC2, GTF2I, ENTPD7, PCDHGC5, ACTB, PCDHGA9, HSF2BP, CKAP5, TRIB2, CBARP, FBN1, CEP164, ZNF384, COL8A2, TMEM43, PRR14L, GRIK5, MFAP2, TBC1D14, DGCR8, VAV2, SP2, TWNK, NUDCD3, RNF216, CHD7, HDAC7, RBFOX2, OSBPL5, RNF144A, SMARCA4, BLTP2, ZFP64, EIF3L, UPF1, TSC22D1, CERK, ZBTB12, GPR107, LOXL3, SNX33, SPTBN2, ITGA5, IP6K1, SPTBN1, STAG1, BCAM, SEC24C, PTCH1, EPN2, DAB2IP, ARHGAP23, TMEM184B, ZFP41, USP5, TULP1, LRP5, ATP8B2, PLTP, TBC1D2B, VGLL4, CSPG4, SLC23A2, BCOR, NDOR1, BICD1, HNRNPM, ZNF660, WNT6, ARAP3, NKD2, LOXL2, ATP13A2, DUSP7, KDM2A, EDC4, NT5DC2, MAP4, BOP1, TNPO2, CPSF1, PPP4R1, DNAH17, CHD6, MSI1, GLG1, TGOLN2, PRR12, SLC19A1, TUB, FHL3, SMG8, MAP3K9, SLC29A1, TMEM201, MRTFB, ATN1, PPP1R26, SEC61A1, RBM15B, NONO, FSTL1, KDM1A, NFAT5, CBL, PUF60, HMCN1, COL1A1, ACVR1B, NUP98, UBR4, ZNF469, FZD2, RBM14, AUTS2, MAP3K12, C17orf113, CLIP2, ZNF777, RNF41, PTPRA, LRRC4C, OBSCN, BRD4, AGAP1, LUZP1, DKK3, PRKDC, SMG6, MAU2, KLHL11, KANK4, SEMA3F, MCFD2, TRRAP, ZFHX3, WDR86, PLEKHM2, ERF, PRMT5, ZNF407, APC2, HSPG2, ACKR3, PLEKHG2, TET3, NACAD, SLC35B2, ADD1, TRAPPC10, NAB2, SIN3A, MGA, VWA2, BYSL, LRP1, PEAK1, CDK4, GPATCH8, SH3PXD2B, TIMP2, NCOR2, ANKRD61, SRF, DENND5A, ZCCHC14, SHANK1, GGN, KIAA1549, SPTAN1, ARMC9, GPAT4, URB1, TCF7L1, CAMSAP1, ETV4, MLLT6, B4GALNT4, NOTCH3, SOX12, ADGRA3, POLG, POLR2A, AMMECR1L, KCTD10, CCDC9B, SLC4A3, PDIA6, ST14, ABCC1, SRCAP, MYC, BRSK1, POLR1A, GIT1, TMEM94, CLSTN1, MYH9, ANKRD11, ZBTB39, MXRA5, GNB1, TECPR2, TUBA1B, YAP1, AGRN, PRDM11, DHX30, KIF7, GTF3C2, HGS, KALRN, SOCS7, SLC38A7, WNT11, CEP170B, CPZ, RERE, AHNAK2, FBN3, AKT2, SHROOM4, PHC1, KIF26A, RNF4, SBF1, PRDM15, HMG20A, DOCK7, TENM4, ASPNAT, FKRP, TP53BP1, EMILIN3, SALL4, RAVER1, KLF10, ZBED6, FKBP9, EIF4G1, CDC42BPB, HS6ST1, SMAD1, NINL, ABL1, DAG1, CARM1, COL4A6, EFEMP2, BMP1, ZFTA, CELSR2, NUMA1, TUT4, NFRKB, PPM1G, RPRD1B, MFGE8, SMCR8, SPATA31H1, VCP, SMARCC1, ATXN7L3, BOD1L1, RTL6, LASP1, FASN, NOTCH1, PRPF19, ELK3, OSBP2, ZNF236, ACER2, MPRIP, RAI1, COL1A2, GLIS2, NIBAN2, RAB43, AMOTL1, FLNA, SHISA5, CIZ1, MEN1, IL17RD, TRPC4AP, PCNX3, SCN2B, NCKAP5L, GPR20, SPRED2, ANO6, FAM222B, PRMT1, PRICKLE1, DENND2B, ANAPC1, SLC20A2, SEPTIN9, COL5A1, RALBP1, MYO10, FGFRL1, ARSI, ZMIZ2, LRRC8A, FBH1, PLCG1, WASF2, LAMP1, NOP9, H6PD, PSMD2, ZNF697, RIMS4, RPTOR, SMAD7, ANKLE2, CDON, SAMD4B, SH3PXD2A, RPAP1, TRAF3, TCF12, IRS1, LMTK2, ZNF319, SCN5A, CNOT1, MAP4K4, MLXIP, PPL, STK35, SACK1H, NXN, DPF2, GTF2IRD1, WDR81, TLN1, MGAT2, CNOT3, NLRX1, CLSTN2, PLEKHM3, M6PR, SIK2, TNRC18, ITGB5, NOP14, MN1, SAP130, ACACA, DNM1, RNF31, ZNF316, CRKL, PSAP, CLDN1, NRBP1, NKD1, FARP1, DDX54, ST3GAL2, ZSCAN25, ZFYVE26, FRAS1, PPFIBP1, USP37, CTNNB1, SCRIB, PNMA1, RIN2, ZFYVE9, WDR43, SIN3B, TMEFF1, UBAP2, SMO, RHOBTB2, KCNJ12, USP19, NACC1, LRP6, LLGL1, EHD3, CASTOR2, SCAF1, ZSCAN2, KIRREL1, HIC2, CMTM1, CCND1, DCTN1, CNNM4, ABCF1, C11orf42, FAM193A, ANKFY1, NIPSNAP1, ADD2, USP36, CENPO, BAP1, PTPN9, DLG4, CSDE1, CRACD, RBSN, HIVEP1, SF3A1, PTPRS, SRRM2, ZNF609, FLG, COL26A1, PLBD2, QRICH1, GPR173, SF1, ERC1, BEAN1, ZNF8, MTOR, SRSF9, HIF1AN, ASXL2, LTBP2, FRMD5, KATNIP, TMEM127, KLF13, SUPT6H, AP2A1, FZD7, MACF1, DDX42, BRPF3, NFYA, ARID3B, UNK, LTBP3, ARL10, MTCL2, MAML1, DYNC1H1, EHMT2, LAMB2, XPC, DCHS1, MMP14, NDRG4, CSNK2A3, PCBP1, CHPF, P3H3, WDR6, COL6A1, KCNMB4, TCF3, ELF4, PRX, CDV3, MAFK, MCM3AP, TTYH3, ZNF853, LRRTM1, SLC7A1, RELL1, RNF40, RBMS2, JRK, KMT2D, DHX9, HNRNPUL1, ZSWIM8, ZNF365, YLPM1, UBR5, KDM4D, CD81, SKI, TANC2, SLCO3A1, PLXND1, ZNF740, BMS1, TMEM278, NLGN2, POM121C, LSM14B, PANX1, ZNF710, ITSN1, HSF1, GRINA, NOL4L, APLP2, TGFBI, KDM4A, PIP4K2B, ADCY3, NUP210, EPHB4, NOMO2, DVL3, MAST2, SCAP, DIP2B, FLII, INPP4A, RTL10, TRIM28, ZMYM3, AKAP13, SIPA1L1, CTDSP2, INTS5, PABPC1, XPO5, SPEG, XRN2, ITGB4, NDST1, EVC2, UBE3B, PTPN23, WTIP, BRD1, ANKS6, HCFC1, PCNX1, KIF1A, PDCD11, MYBBP1A, MCAM, CSDC2, JAG2, CILP2, NFE2L1, COL6A2, GLI2, LDLRAD3, PRDM10, PACS2, PHLDB1, DHX33, SFRP5, MARK2, NBAS, TAF1, PLXNA1, APP, KAT6A, ADAMTS12, CLSTN3, CTNND1, KIFC3, PRAG1, ASXL1, PTBP1, CERS1, DMWD, PARD3, SPNS1, NEK9, ADAMTS14, DGCR2, ARL4C, ZNF142, PCDHGC4, SBNO2, ETV5, SMARCD1, ASAP2, MBD5, KCTD2, APCDD1L, SLC2A1, GGCX, JARID2, CDCA7L, UNC5B, EDC3, PXN, AMBRA1, DNMT3A, IGF1R, EHD2, FGD1, TRIM32, RNF169, FURIN, SURF4, SBNO1, CAD, AGPAT1, PCDHGB7, SPHK2, COL7A1, VHL, DGKD, SLC4A2, PIEZO1, MAZ, HECTD4, COL4A2, DDB1, ZNF623, LRFN3, SPRING1, PFKL, RIC8A, EXOC6B, MMS19, COL4A1, ABHD2, MED12, AGO1, ATXN2L, RANGAP1, ZNF462, GJC2, CUX1, P3H4, NRP2, SPATA25, SYDE1, GTF3C1, MED22, GDF11, PXDN, USP54, NPLOC4, SALL2, BCORL1, AP3D1, ZBED4, SNAPC4, ATRN, POMK, ARHGEF17, SSH1, RIPOR3, IRGQ, IRF2BPL, NCOA6, CHD8, KBTBD4, EFTUD2, CEMIP, AMOTL2, GPR153, PHF13, KIF1B, JUP, SLC12A4, RAD54L2, MAFG, ZRANB1, UBE2O, FAM168A, LAMC1, HK1, SEMA4C, DENND1A, FN1, RNF44, EXT1, XPO6, PDZD2, FBXL18, EXOC7, COL18A1, ADAM17, ZKSCAN7, GCN1, SV2A, CD276, SUPT16H, PBX2, HTT, MAP7D1, FBN2, FBXW8, SCRN1, ADAMTS7, LZTS2, ASAP1, MDFI, ZNF48, TRIO, SMAD6, ABCF2, EVC, KDM5A, LIMK1, EHMT1, THRAP3, NFATC3, USP34, CDK6, LAPTM4B, NID1, NFATC4

Column: Table_4.XLSX-mpc_corr_positive-Genes
Caption: false discovery rate (FDR) was calculated by using the Beyer-Hardwick method. After filtering, 961 (**Supplementary Table 4**)  Click here for additional data file
Genes (957): BCAS2, UQCRB, ATP6V1F, APOC1, FDX2, COA5, NIPSNAP2, FBXO3, JTB, NDUFB8, CCDC28A, LIPT1, FAM162A, SERF2, HSF2, ASB8, NDUFAF1, MYCBP, EBP, NDUFA1, TPMT, DMAC2L, ABRACL, TFB1M, HINT1, LEPROTL1, SMCO4, CHCHD1, VAMP8, IFT25, PI4K2B, TMEM258, PIN4, RAB4A, PTPN18, MKKS, CZIB, DYNLT3, ATP5PD, SAYSD1, VCF2, SH3BGRL, RTN4IP1, UBL5, TIMM10, PPP1R7, TRPT1, UBE2J1, RNASEH2C, ALDH6A1, MRPL43, ATP6V0E1, PSMB3, BTF3L4, NIPSNAP3A, AXDND1, SSU72, FBXO4, COX4I1, MRPS31, SNAP29, EEF1E1, C2orf76, DNAJB9, CCDC160, SNX3, REXO5, ALDH2, EXOSC1, HSD17B4, LSM3, MPC2, DBI, SLC25A16, RPA3, GPX4, SHTN1, TATDN3, MICU2, MRPL18, SKP1, TNFSF12, COX6A1, PHKG2, TMEM238L, ARL1, NDUFS3, OCIAD2, TMEM9B, GSTK1, SMIM20, BLNK, TTC1, CISD3, ARPC3, SNAPC5, NDUFA5, GSTO1, CLYBL, PSENEN, RWDD3, SPPL2A, CMPK1, TMEM59, MRPL57, PSMC2, APOO, TEX30, PPCS, CKMT1B, C1orf52, NDUFS6, TDRD3, MACROH2A1, EMC3, POP4, ATP5F1C, TSLIG1, CIAO2A, TMEM256, TMEM126A, CTBS, TMEM50B, CKS2, CMC1, RPL34, MOGAT2, CATSPERB, UFM1, FAU, RNF115, SH3BGR, EAF2, COQ7, VBP1, EMC7, CERKL, TMEM11, SUB1, ZNF540, CD58, PPIH, POLR2K, HDDC2, ETFA, LYSMD2, TXN, ZNF688, ZSWIM7, OAZ1, HADH, SLC38A6, ASB3, PARK7, FAM177A1, TMEM223, BNIP1, CCDC59, MRPL58, SKAP1, SVBP, ABHD3, H2AC20, FUNDC1, NT5DC1, AK6, RPL22L1, ARL14EP, COX7B, NDUFB5, UBE2D2, FLYWCH2, COPS9, TRNAU1AP, LYSET, METTL5, TMED5, ORMDL1, TPRKB, ATP5F1D, RNFT1, GOLGA8N, CMC2, GINM1, CDC37L1, CIRSR, DYNLT2, ECI1, TZMP1, MFSD8, GLRX5, IGFLR1, ISOC2, TXNDC15, NANS, RPP30, PCLAF, ATP5PF, NDUFAB1, PTTG1, TMEM70, SLC25A14, MNX1, NDUFA3, LY96, BAD, MGST3, UQCR11, POLK, HNF4G, SIRT2, MRPL40, TCAIM, CKLF, TAF13, PSMA5, NFU1, PDHB, ISCA1, RPL36AL, NDUFB2, TMEM167B, SRA1, DDT, MRPL16, MTIF3, BUD31, UPRT, RAPGEF6, LAMTOR5, KLRB1, CLDND2, MRS2, PNRC1, CDKL3, NDUFA7, TXNL1, COPRS, OXSM, SKA2, MALSU1, NDUFV2, MCRIP2, CEP43, VPS45, COQ3, NDUFA6, PSME2, DONSON, ISCU, BLOC1S1, TAF9, CEP57L1, TC2N, PCYT2, CCDC12, SCNM1, MXD3, ELOB, ACYP1, SAXO6, GTF2B, PKIB, ASF1A, PRRG4, QRSL1, ATP5MK, ATG3, ABHD18, NDUFB1, MRPS6, SLC18B1, AP4B1, AFG1L, CRYL1, SEC11C, RNF130, AURKAIP1, NDUFB4, DENND1B, NDUFB6, RNASEH2B, TRAPPC2L, DNAJC19, BPNT1, LSM6, NDUFS4, METTL26, SOAT1, ALKBH7, RIOK2, ZCCHC9, OFD1, DNAJC4, GCA, SFT2D1, FH, POLE4, TERF2IP, POC1B, FHIT, MPC1, DCTN3, CNEP1R1, MED7, TNFAIP8, CDKN3, ACOT4, ECT2L, NUDCD2, SEC61G, MRPL34, COX17, ZNF709, COMMD1, RPP21, IKZF5, COX5A, PRADC1, SPRYD7, ZUP1, NUDT7, TMEM213, DYNLL1, NDUFAF4, SESN1, BOLA3, NOSTRIN, PIGA, MAGOH, TCEANC, LIN7B, RRAGC, VPS29, CAMTA1, NDUFB10, MESP1, MIEN1, GTF3A, FCRL2, ABCA5, TIMM17B, COXFA4, HSCB, USP45, SDHAF1, TBCA, UQCR10, GABARAP, PSMA4, FMC1, LAMTOR2, GTF2A2, NOP16, RFESD, CCDC107, HPRT1, PIGR, ERO1B, LRRC19, KRTCAP2, COMMD3, NRL, GADD45GIP1, DNAJC15, WDSUB1, ATP5PB, PRXL2C, NPL, KGD4, MRPS18C, APIP, CEP70, VAV3, TTC33, TIMM23, THOC7, EIF4EBP3, LSM8, C17orf58, OMA1, TMEM14B, PPIL3, CRBN, CCDC112, ZBTB18, SRD5A3, CENPU, NAA38, TDP2, RBIS, NDUFAF6, CENPQ, GPHRB, MRPL21, PPP2CA, C18orf32, TMEM165, COMMD9, PDCD2, HINT3, STX12, ZNF684, HIGD1A, ATP5IF1, ASB14, CARD16, SLC10A7, CAMKMT, DNAJC1, OCEL1, ZNG1A, NDUFA8, NDUFB11, PRELID3B, HSBP1, NAT1, H4C11, RRAGD, PPP2R3C, LRR1, BIVM-ERCC5, MRPL22, PSMA1, LYRM2, DRAM2, ADCY10, MRPL1, TSLIG3C, FAM174A, BLOC1S2, INSIG1, ATG12, IMMP1L, SCGB2A1, ARPC4, NDUFS5, CFAP298, TBPL1, DECR1, CFAP36, PMPCB, MCTS1, ABCD3, ANKHD1, RPL26L1, SSBP1, GTF2H5, SAP30, HAX1, GSR, FMO5, TMA7, RGS10, MGST2, ZNHIT1, BCL7C, RNASE4, DGCR6L, SLIRP, SNRNP25, RTCA, SAR1B, KLB, CYCS, KBTBD3, GK, AIG1, CLEC3B, MRPL27, MAGOHB, SLC25A4, LAGE3, MIER1, SMIM15, NUCB2, XPA, SYF2, COX16, MRPL20, TAF12, CCDC7, NUDT12, TXNDC17, ATG4C, NOPCHAP1, DORIP1, ENSA, MCUB, POMP, PTTG2, MED11, SPOP, DCXR, SS18L2, TFPT, LAMTOR3, DMRTA1, GNG5, MRPL32, MRPS30, C1orf210, CBR3, ZCRB1, PDCD5, ATG4A, IL3RA, ZNF552, ZNF823, BET1, SMDT1, EIF3M, LGALS9C, LSM10, GIN1, ANKRA2, RNASET2, WASHC3, PEX11A, SELENOK, CIB1, ZMYM6, FAM114A2, MND1, SVIP, TMEM50A, RAB27A, TRIM39-RPP21, SPATA9, NUDT8, PHYH, SMIM14, ETFRF1, MFAP3L, MRPL24, TMEM219, UQCC5, ALG14, ALG5, FBXO48, TSTD3P, DNAJC25, CNTD1, FDX1, SMIM26, NDFIP1, YAE1, FAM76A, MIX23, FUNDC2, ATP5F1E, COX5B, HGD, CDKN2C, ABHD10, FBXL5, ANKHD1-EIF4EBP3, HSBP1L1, TMEM242, MTHFD2L, ATP5ME, DDX59, SCO2, HAGH, LY75, PAXX, CHKB, AMBP, ATP5MC3, GYG1, STAM2, MFF, TRAPPC13, ATP5PO, PRPF18, NAAA, ATP5MF, SSR4, MICOS13, GOT1, SEC61B, UMAD1, CYSTM1, PHF11, TPD52L1, MEAF6, PDE6D, LYPLAL1, SCOC, PNPLA8, PHPT1, LENG1, ALG13, GPR160, SPATA24, SPCS1, RAB33B, CLIC2, SMIM30, N4BP2L2, CHIC2, CAMLG, MGST1, NPHP3, FXYD3, TIPRL, GNRH1, GLRX, LACTB, PMF1, ATP5MG, CCDC152, RBM27, ACADS, FBXO8, SGK3, CHCHD10, ESD, ATP5MJ, NGLY1, RWDD4, S100A13, ZMAT5, BLVRA, HYKK, COQ10B, COX8A, CALCOCO2, FOXA1, NDUFAF2, COX14, NSL1, PFDN1, MITD1, ZNRF2, SREK1IP1, COX6B1, COA6, MBD2, UBE2B, SRPRB, GMNN, TIFA, UCHL3, DDTL, H1-2, BORCS6, DIMT1, GON7, HINT2, PEX7, CYP2C18, DPY30, FKBP2, MAP1LC3B, MRPL50, PLEKHG7, COMMD10, ECH1, PFDN6, ACAT1, MDH1, EFCAB11, NAA20, MRPL48, MRPS22, AK1, FASTKD3, ZNF224, ANAPC16, ZNF799, SYAP1, LRRC31, CLN3, YIPF1, NIT2, IER3IP1, BLVRB, ERCC5, POLR3GL, SMIM22, CETN2, SHLD3, RAP1A, RAB9A, FAM177B, GABARAPL2, ATOX1, AAMDC, RAB4B, SDHAF3, CHMP2A, ZCCHC10, CCDC73, SDHB, SRP19, NDUFA12, MICOS10, OSTM1, MRPL39, MIA2, PFDN4, EEF1AKMT1, UQCC2, SLC22A5, RNF14, AIMP1, ZNF354A, CWC15, AKAP7, ATP23, SPCS2, FEZF1, OGFRL1, NDUFC1, MZT1, RWDD1, MTX2, PIGK, DYNC1LI1, SMIM8, STX8, CYB5R4, LACTB2, NQO1, SCP2, LIN7C, MISP3, RNF7, TMBIM4, RAB26, GTF3C6, MED31, ATP5MC1, SDHAF4, COQ6, RNF113A, ITGAE, CREM, CXCL17, GLRX2, ACADM, LRRFIP2, TIMM9, MORN2, ITGB3BP, TMEM243, SNRPG, ZNF511, COX6C, SEC22A, CRYZ, UBE3D, SLC25A40, NDUFS7, UXT, NDUFC2, GNG11, SOD1, HEBP2, COX11, EAPP, ZNF138, PDZD11, PEX11B, CCDC159, MRPS15, COX7C, CCNH, MOB4, PIERCE2, LYRM7, THAP6, FAF1, ALG6, CARNMT1, FGFR1OP2, MTERF2, RPF2, PSMG1, HELQ, C3orf62, CDADC1, HOXB7, DHRS7B, BKGD, NDUFV3, BBIP1, GLYATL2, TTC39B, CSNK2B, MRPL35, HMGN5, NUDT9, CETN3, PPA2, CISD1, C12orf75, SELENOW, COMTD1, PSMA2, RBX1, C9orf72, COX18, COPS5, FAM111A, TRAPPC2B, POC5, GOLPH3L, ATPAF1, CCDC125, SNX14, MRPS14, NSMCE4A, TMEM38B, TMEM126B, SAP18, PIGBOS1, SMIM31, ACYP2, CAAP1, BIVM, MUC13, SLC35A1, SNRNP27, PBDC1, ANXA2R, MRPL54, UFC1, FRG1, PGGT1B, GARIN2, ZNF524, IRX5, EXOSC8, RPS27L, SUGT1, ARV1, PSMD6, SLC35A3, PTS, IFT20, VAMP4, MAGIX, ANAPC10, ACOT13, UQCRQ, HMGN3, C4orf33, OSTF1, ISOC1, ZRSR2, ZNF706, PYURF, GSKIP, FAM151B, COX7A2, MRPL41, TMEM208, NMRK1, ISCA2, CBY1, ELP4, INO80E, PYROXD1, SQOR, ATP5MGL, HIGD2A, ATG5, BCAP29, FPGT, CENPM, RIDA, TRMT13, RILP, HSDL2, NDUFS8, PMM1, CENPS, PSMA3, TMEM267, SMPDL3A, PAX6, PPP2R5A, COA3, COMMD7, GKAP1, MMAA, FAIM, MRPL13, KDM4C, AP3S1, MRPL47, POLR3K, PLGRKT, CIAO3, SLC50A1, PGRMC2, TMEM37, REEP5, PCBD1, SCFD1, NDUFA11, PIP, NDUFAF5, RNF181, RPS19BP1, ETFDH, UFD1, HSPE1, UBE2A, SMIM7, CAPS, TEFM, TTC6, FAM229B, CCPG1, AP5M1, GK5, RNASEK, MOCS2, DYNLT1, DRAP1, POLR2J, PLPP5, NDUFA2, LSM5, HNMT, EIF5AL1, MCEE, RINT1, NUDT5, ACADSB, HDHD3, CAPZA1, TSTD1, FUCA2, SDHD, CISD2, SERP1, SUCLG1, NDUFA13, SLC25A33, NPRL2, PET100, GADD45G, NDUFB3, DERL2, PSMG2, CYB5A, BCCIP, NUP42, COMMD8, CRYZL1, NDUFA9, ZBED11, BCL2L15

Column: Table_3.XLSX-S1-Genes
Caption: expression profile data were filtered by removing genes with zero expression in all samples (**Supplementary Table 3**)  Click here for additional data file
Genes (46): PPP2CA, IDI2, MVD, HMGCS1, PPP2CB, NSDHL, DHCR7, DHCR24, PFKFB3, MSMO1, TM7SF2, EBP, PGK1, PPP2R1B, HSD17B7, ALDOC, IDI1, PPP2R5D, PFKFB4, PKLR, ALDOB, ALDOA, SQLE, GGPS1, CYP51A1, GAPDH, LBR, PFKFB2, PGAM1, PPP2R1A, PFKFB1, LSS, GAPDHS, FDPS, PFKP, ENO3, GPI, HMGCR, PFKL, ENO2, FDFT1, TPI1, ENO1, MVK, PFKM, PMVK

Column: Table_9.XLSX-S7-gene
Caption: regression was used to analyze the training set, and 12 prognostic genes were obtained (**Supplementary Table 9**)  Click here for additional data file
Genes (12): MUC20, GJB6, KRT19, BNC1, DLL1, RASD1, FAH, BTG2, PJA2, ACE2, N4BP3, SERPINE1

Column: Table_6.XLSX-exp_dat-Gene
Caption: of glycolysis- and cholesterol-related genes in the four subgroups is shown in Figure 1E, **Supplementary Table 6**  Click here for additional data file
Genes (18): PGK1, TPI1, GPI, ENO1, MVK, PFKFB3, NSDHL, PGAM1, ENO2, EBP, GAPDH, FDPS, PFKFB4, PFKP, HSD17B7, PMVK, MVD, ALDOA
